Paper: PMC7503123
Gene lists read by software from the paper's tables and supplementary files (Rummagene). Names were converted to human gene symbols, whatever the organism studied; row order is not kept.

Column: MI2020-2076328.nxml--Cytokines
Caption: The role of TNF-α (and of other cytokines) in RA pain is summarized in **Table 1**  After injecting different cytokines into normal knee joint, the changes of the responsiveness of the nociceptive sensory neurons (Aδ and C fibers) to the mechanical stimulation of the joint. The effects of the intrathecal injection of cytokines on the responsiveness of the spinal cord induced by the joint mechanical stimulation and long-term effects of the neutralization of these cytokines on pain behavior in the animal modelTNF-αIL-1βIL-6IL-17IL-22CXCL1 and CXCL2CX3CL1
Genes (5): CX3CL1, IL17A, IL1B, IL22, IL6
